Paper: PMC6763350
Source: Rummagene, which extracts columns of genes from supplementary tables. Genes are given as human symbols even where the study used another organism, and not in the table's order.

Column: v1.xml-Table_3-MV_Injury_Transcripts_g_ptc_2
Genes (20): APC AXIN1 BCL9 CCND3 CDH1 CUL1 DVL1 ERBB2 FBXW4 FLT1 FZD4 LRP6 PKN1 PPP3CC RAC1 RHOA SKP1 TGFB1 TLR1 WNT10B
